Paper: PMC11167850
Source: Rummagene, which extracts columns of genes from supplementary tables. Genes are given as human symbols even where the study used another organism, and not in the table's order.

Column: 12882_2024_Article_3623.nxml-Table_2-Gene
Genes (5): ERCC1, ERCC2, TRPA1, SLC22A2, BACH2
